Paper: PMC3663788
Source: Rummagene, which extracts columns of genes from supplementary tables. Genes are given as human symbols even where the study used another organism, and not in the table's order.

Column: 1297-9716-44-37.nxml--Gene
Caption: of the non-infected chickens was dominated by aquaporin 8, alcoholdehydrogenase, fatty acid binding protein **1**  List of genes up- or down-regulated in the chicken cecum after infection with Salmonella Enteritidis arranged according to their maximal fold up- or down-regulation after infection with wild type Salmonella Enteritidis (column max fold SE wt)MMP7IgGIRG1SAAExFABPIL-22TRAP6MRP126IFNγIL1βiNOSES1LYG2IFIT5IL-17AVDAH221serpin BTGM4IgAEPSTI1IL-8C3mucin-2PTGDSITGLB2 (CD18)HPXASL2HCLS1TAP1STAT1RSFRMEG1STAT3AQP8ADH1BFABP1RALDH1unchar. oxidoreductaseCALB1ALDOBSULT1C3HPGD
Genes (25): ACOD1 ADH1B ALDH1A1 ALDOB AQP8 C3 CALB1 EPSTI1 FABP1 GATD3 HCLS1 HPGD HPX IFIT5 IL17A IL22 LYG2 MMP7 MUC2 PTGDS STAT1 STAT3 SULT1C3 TAP1 TGM4

Column: 1297-9716-44-37-S1.xls-List1-Unnamed_2
Caption: data. Primers for the quantification of expression real-time PCR were designed using Primer3 software [**1**]  Additional file 1List of differentially expressed genes identified in this study. This Excel file contains additional information on differentially expressed genes identified in this study by 454 pyrosequencing, LC MS and real time PCR. In addition, primers used for the real time PCR are listed in this additional file as well  Click here for file
Genes (150): A2M ACSBG1 ACTR2 ADH1B AGR2 AHSG ALDOB AMY2A ANGPTL2 ANPEP APOA1 AQP8 ARPC1B ASS1 ATP13A2 B2M BLTP1 BNIP3L C1QBP C3 CA4 CA7 CAD CALB1 CAPN1 CARS1 CBS CENPQ CFAP210 CHRDL1 CLIC2 CNN2 COL1A2 COL6A3 COPB2 COX4I1 CPA1 CPB1 CSRP1 CTBP1 CTSG CXCL8 CYP3A4 CYRIB DBNL DNAJC2 DPEP1 DSTN ECM2 EEF1D EIF6 ELOC EPSTI1 ERO1A FABP1 FGB GAPDH GATD3 GINM1 GLDC GMPPB HACD3 HCLS1 HIC1 HIF1A HNRNPA2B1 HPGD HPX HSD17B11 HSP90AB1 IFI30 IFIH1 IFIT5 IPO7 KATNA1 KPNB1 LCP1 LDHA LECT2 LGALS2 LYAR MARK3 MMP7 MOB4 MT-ND4 MT-ND5 MYO18A MYO1D NACA NAMPT NAP1L1 NCAPG2 NDC80 NEDD9 NR2F2 NUDT16 OASL OAT OAZ1 PAPSS2 PDLIM5 PI4K2B PITPNB PKP2 PLCB4 PNN PPIG PPP1CB PRDX1 PRPF40A PTGDS PTPN2 PXN RNF213 ROCK1 RPL26L1 RPLP0 SBF1 SCCPDH SCIN SDHB SEMA6D SERPINB10 SKP2 SLURP1 SMARCA2 SOD1 SPOP SSB STAT1 STAT3 STK25 SULT1C3 SUMO3 SYAP1 TAP1 TBP TGM3 TGM4 TMEM184A TMPO TMSB4X TPM2 TPR UBB UGDH WASHC3 WFS1 XBP1 ZFAND5
